Paper: PMC7212295 (part 9 of 11)
Source: Rummagene, which extracts columns of genes from supplementary tables. Genes are given as human symbols even where the study used another organism, and not in the table's order.

Column: 9426204.f12.xlsx-C_Molecular_Function-Unnamed_5
Caption: Supplementary Table 3: sequences of primers used for RT-qPCR  Click here for additional data file
Genes (522): MSR1, ARSB, PLA2G4D, SMAD2, SLC25A12, ATP6V1C2, EXTL2, DUSP3, ERBB3, UPRT, PLA2G12A, TNFAIP3, LIG3, SLC26A7, EDNRA, MADCAM1, GLRX, USP8, DICER1, ISCA2, SLC9A4, CCL13, AGBL4, NME1, STARD3NL, TRAF6, TIA1, ATP2B4, CRIPTO, CYP2C8, DHX36, OR5T1, FCN2, BAG2, TMX4, SLC2A13, MAPKAP1, XYLT1, KCNK12, SFRP2, RBBP8, MYC, POLK, GRIP1, PRKACB, MICAL2, ABCG2, CRYZ, TSHZ1, FBLIM1, SLC38A1, BMP2K, BICD1, AKR1C4, DDX17, PGK1, PTPRZ1, DPYD, MEF2A, EBAG9, PRDM2, ASH2L, PPM1A, HNRNPA1, RAB3B, CCL20, EXT2, DENR, PPIL1, EPHB1, PSEN1, GEN1, MTMR8, PHF20, BDNF, SLC8A1, SLC22A9, TRIM37, NSF, ARHGEF12, NMUR2, PDE5A, CLEC12B, FGF9, DLG2, WNK3, PIGN, SLC9B2, EIF1AX, DCT, SYNPO2, ATRX, ABHD2, KHDRBS1, HPN, CYSLTR1, CPEB3, ALDH5A1, SLC7A6, YES1, TOP2A, NR3C1, COBLL1, BAG4, PLSCR4, MKKS, KMT2A, TRIM32, SLC5A12, SLC6A5, IDE, ST8SIA2, MAN2A1, SLC25A4, CNOT7, BNIP3, TSNAX, KATNAL2, SESTD1, CDK17, CHM, STX7, GRIN2B, TMLHE, BHLHE41, PRDM5, KIAA1586, GRIN3A, TFAP2A, SGIP1, ALG6, TRAF1, TARS3, IFNW1, MSH3, APC, PDGFC, FAS, ERCC6, CD93, UBQLN1, TSLP, RHCG, BICD2, CHI3L2, ACVR2A, LPCAT1, HBS1L, MEX3B, ZFP36, XPO4, GSKIP, RORA, YAP1, HSD17B12, DNAJB14, PLSCR1, YBX3, SATB1, MAPK9, EPHA6, CAPN2, IFT74, SLC10A6, CYSLTR2, TPP2, SORL1, CHRM3, PRKAR1A, SNRPB2, POLR1F, SLC36A2, POU2F1, AUH, UGGT1, RNPC3, VPS4A, TP53BP2, ANG, UCHL5, ENTPD5, PKIA, MAP3K1, MPPE1, NT5C2, AADAC, EEF1A1, KLF10, KCNK5, GMFB, USP46, YY1, ALDH6A1, REL, URM1, EOMES, SPOCK3, SNX2, CIMAP3, ONECUT2, BAMBI, SLC17A2, CMPK2, HMGA2, P2RY14, CLU, PHLPP1, CCR4, COLEC10, PTGFR, UBE2D1, UHMK1, HDAC2, TRAPPC3L, MSRB2, PPIP5K2, MYH10, METTL8, NR4A1, CNTF, GINS4, MYOZ2, SLC2A10, SENP1, PIK3CG, GRID2, PTAR1, SART3, SOSTDC1, MYOZ3, POLR3A, GDF11, ATXN1, HEY1, NCOA1, ATP5MC1, PDE3B, NQO2, PAPOLB, LRRC8D, GXYLT2, SLC36A4, CMTR2, ATP2A2, ASAH2B, FKBP5, DNAJB4, MCM6, HMGB1, FRS2, PTPN22, PDLIM5, DCP2, TRPC4, ACSM2B, ACSM2A, PLCL1, COX15, CATSPER2, SHC3, SLC10A2, ASXL2, GART, ATP2C1, DSEL, SEMA4A, GABRB2, TNIK, CALM3, TGFBR2, PCSK1, MYBPC1, THRB, ARSK, ELOVL6, CBX5, SNX18, ABCB1, ASAH1, IQGAP2, QPCT, RNMT, IPO7, NLGN1, GRIA2, ATP1A2, DROSHA, SCAF8, ANLN, B3GALT5, TIMM17A, TGFB2, PRMT2, PAG1, SMG1, SYNJ2, SLCO1B3, NCOA2, SLC9C2, INPP4B, AKAP6, KCNG4, SAP30L, PPCS, SMARCC1, RPS6KA6, EID1, PCYT1B, KCNJ3, PDE12, CNKSR3, FUT9, PRKD1, ALDH1A2, GNAS, RAB10, GFRAL, CCNT1, CYP2C19, SSU72, KIF14, GJA1, RPS6KA3, DDR1, ROBO1, GFM1, SPPL2A, SLC26A9, IFIT5, PRKAA2, ITGB3, ANO6, BCDIN3D, PRSS16, DGKE, CXCR4, MTHFD2L, ACVR1C, OTUD4, ROR1, SYVN1, RGCC, AKR1C2, SLC41A1, UBA5, PPP3R1, ZDHHC5, ANP32E, ITGAV, MTMR9, IGF2BP2, ACAP2, PPP1CC, RYK, PTGS2, FRMPD4, IL5RA, HS6ST2, MYO10, KIF3A, PIK3CB, RFESD, TUBAL3, MARK1, SLC13A1, CYBB, SYT2, TUBB, PDGFB, APP, SLC12A1, PPWD1, AKAP11, GAB1, DUSP19, ATP5F1A, BCKDHB, THUMPD3, BCL2, MYO18A, KCTD11, NAA50, HS3ST3A1, SLC2A9, MED4, MAGI3, HCN1, KCNG3, DYRK3, PM20D2, CD109, CACNG8, GRIN2A, ZMYM2, MGLL, CLCN4, RBBP4, AWAT2, KANSL1L, USP24, STAU2, SET, LOXL2, CALM1, MYD88, CLPX, UTP6, RPA1, GTF2A2, AKAP13, SLC1A1, RCC2, KIF5C, NPAP1, SLC4A4, UBL4A, RC3H1, TES, RBM22, RHOBTB3, SLC30A8, PLEKHH2, SLC5A3, PIK3C2A, PDE1C, GALNT1, ORC2, KCNMB1, MAOA, ANKLE2, TADA2A, DNAJC10, SACM1L, GATC, FGF2, RASEF, TRDMT1, TRHDE, SLC35B3, EIF4E, CERS4, AFF2, FECH, PER3, C5AR1, CCNT2, TCEAL4, RNF19B, AIFM1, AHR, NUDT3, CALD1, PTGER4, NLGN2, GABRB3, GDF5, ZDHHC21, PHF8, NDUFAB1, FOLH1, SETD2, SLC5A7, RTKN2, ONECUT1, DDX19B, SLC35B4, ATP8A2, EIF2S3, DKK3, SNX27, CYP2U1, TRPC3, P2RY1, AGPAT4, MCTP1, NUDT4, BDH2, KDM5A, LPAR1, CEMIP2, NOP58, RAPGEF2, TRIM24, HMBOX1, SLCO1A2, TLR6, CTBS, SACK1B, CPE, INPP5E, ZBTB33, SETD7, SMYD2, POGLUT3, NRXN1, ACO1, B4GALT6, GABRA2, SPRTN, KDM5B, KCNJ15, TNKS2, PREX2, NOX5, GABRA1, GSTO2, ADAMTS5, AGO1, ITGB1, TDG, KAT2B, CAMK4, PIWIL2, PPP1R12A, ERCC6L, ABCB11, CCBE1, DHX33, ST8SIA1, LNPEP, CXCL6, EDN1

Column: 9426204.f12.xlsx-C_Molecular_Function-Unnamed_6
Caption: Supplementary Table 3: sequences of primers used for RT-qPCR  Click here for additional data file
Genes (451): LPCAT1, ZBTB25, KCNJ2, POLR2D, VTI1B, PRMT2, CERS6, SLC1A1, TBX18, ATP2B2, MAML2, DGKB, CATSPER2, GRIP1, ENPP1, NRIP1, UBD, GRIA2, TRIM37, NAMPT, OSBPL3, NUDT4, CPEB2, PKIA, MAPK1, ACSM2B, CMPK2, PRDM5, TIMP2, CNOT7, GJA9, KCTD6, GNAS, GLRX2, MYH10, DHX33, SLC5A12, TRDMT1, THRB, GDF11, KCNJ10, MANEA, YWHAG, SLC10A2, ASAH2, GABRB2, CIMAP3, USP15, AVPR1A, SLCO5A1, CNKSR3, SET, SH3BP2, ENTPD7, CMKLR1, SLC26A9, KPNA4, TCEAL3, IRS4, AASS, ATP5F1A, PREX2, COBL, SLC35B3, ETF1, CPM, TFAM, POLR3D, RABGEF1, PDLIM5, SLC26A7, SMG1, TFRC, SLC2A12, PGAP1, BHLHE41, IQGAP2, AKR1C2, SATB1, TMX3, MUSK, SMYD2, SSTR2, AK4, FDX1, PCYT1A, ARPP19, SFPQ, DUSP19, CRIPTO, NSMCE2, PTPN22, ATP11B, TSHZ2, FBXO11, RTF1, LANCL2, MKKS, EPHA6, P2RY1, PREP, DCUN1D5, MYOZ2, MAGI3, RCL1, MALSU1, KCTD11, PIK3C2A, USP46, NR1D2, TADA2A, ATOH8, CIB4, RDH10, PPIG, CCL4L1, STAMBP, SLC9B2, ATXN1, PRCP, ANGPTL3, RASEF, TGFB2, GFM1, STRN, EIF3H, KDM1B, GPR75, ATP8A1, ANG, ASH1L, VDAC2, HMSD, TWIST1, PTPRG, GRIN2B, SLC20A2, FCRL2, SUPT4H1, HMBOX1, ASAP2, LTBP1, GALNT1, AKAP6, STIM2, RPA1, PABPC1, PSEN1, UTP25, QRSL1, PBRM1, SLC15A2, LRP6, DICER1, CXCL13, WNK3, GABRB3, RAB1A, CREB1, COLEC10, CAMK2G, DUOX2, ITGB3, PHKG2, SLCO1A2, FAM110C, ENOSF1, BMP10, SRGAP3, TSHZ1, CNTN1, GRID2, CHM, BRCA1, SLC2A13, GRID1, CYBB, TAF4B, ITGAV, CCNT2, GABRR2, TAOK1, ATP2B4, GPC4, ABCA5, OTUD7B, HDAC8, CCR7, CBX5, USP25, TUBGCP4, GNAI3, KIF14, ADAM22, ABCB1, TAF1B, ARHGEF12, TENM1, CTNND1, LSM11, UBR1, ANO3, DNA2, RANBP3, MTMR9, SLCO1B3, DZIP3, GXYLT2, ADO, NCOA2, SLA, ONECUT1, SACM1L, BMPR1A, PEX19, PEAK1, NUGGC, DLL1, UGT2B4, CCNB2, KCNB1, TNFRSF14, SLC22A9, MGLL, PRDM2, KIF5B, THUMPD3, TRPC4, CYP2U1, CALM1, CYP4F12, BSND, INPP5A, SEMA3C, HNRNPA1, ZFP36, SETD7, PCLO, CPE, EIF4E, SPRTN, PPM1L, BIRC5, GGACT, FGF10, SLC25A4, SGMS2, POLR1B, SNRPD3, KAT2B, RAPGEF2, NOX1, UBE3A, SYNJ2, UBA2, GLRX, NUFIP1, SLC30A5, PLCB4, UBE2QL1, IDS, SLC5A7, PTGFR, ESCO1, NDUFS1, FCN2, CD44, AKR1C4, SORD, LRRC4, EXTL2, SGK3, LRRC8B, IL5RA, ESR1, CPEB3, PDE5A, FCRL3, CPB1, SIKE1, HTR2C, CD36, DNAJC10, SNX2, IDE, ABCC9, CALM3, SOX11, RAB4A, FRS2, CCL13, CCBE1, FIGNL1, ALOX5AP, AP1AR, RPAP2, BICD1, ANGPT1, ZDHHC2, SIX1, AHR, HSP90B1, MBIP, FZD5, SLC4A7, SYNPO2, ADAM17, TNFAIP8, ACTN1, ZDHHC13, ACKR3, C2CD5, BAMBI, PDE3B, HMGB1, UNC13C, CMTR2, HEPH, ALDH5A1, PRSS16, CCNT1, SEPSECS, SULF2, HCN1, ATP2A2, CLCN5, NALCN, ZBTB4, SESTD1, TFAP2A, SLC9C2, SLC35D1, TRPC3, HDAC2, DAZ3, CYP1B1, CYSLTR2, DSE, IL16, HS2ST1, ALKBH4, APPL1, EPHX2, SLC31A1, HOMER2, PDE12, PPBP, GXYLT1, FECH, KCNMB2, CTSO, HEY1, EOMES, CTBS, PDGFB, POLR2F, KANSL1L, TARBP2, ELAVL2, ALDH7A1, LMOD2, ACVR2A, PRKG1, OTUD4, SCN7A, KIF26B, CDC50A, CERS3, DCP2, CALCB, ZNF704, HSPA5, FER, GOLT1B, PPM1D, ATP1B4, WIPI2, PIK3CG, ATRX, PIWIL2, PHACTR4, TFCP2, SOD2, ARNT2, TRPC1, KCNG3, METTL6, ASCC3, PGK1, KISS1R, KLF10, XPR1, TIRAP, RGS4, PHIP, SLC11A2, MRTFB, NPY1R, KIF11, RIPK1, GBE1, IFIT5, PAX6, RAB10, GCLM, PLN, AGO3, CBR4, GABRA1, GAB1, GRIN3A, LMAN2L, MYO10, FPR3, OMA1, WIPF1, PAFAH1B1, TAPBP, RORA, EYA1, RAB39B, AAK1, ST8SIA2, ATP1A2, RAD9B, WNT2B, ATP6V1C1, DARS2, BMP5, EPHB4, S1PR2, SLC36A2, TRAF1, VPS29, TPR, GABRA4, ANKAR, MAPKAP1, TTPA, SIN3B, JMJD1C, B4GALT6, TTBK2, PLA2G2D, PEX5L, PTGS2, MMGT1, KIF3A, GAD2, NAPEPLD, CISD2

Column: 9426204.f12.xlsx-C_Molecular_Function-Unnamed_7
Caption: Supplementary Table 3: sequences of primers used for RT-qPCR  Click here for additional data file
Genes (359): HIF1A, GNAI3, CBR4, POLR3E, CPEB3, F2R, PHKB, SYT16, CLASP2, RTCA, NUFIP1, ASPRV1, SMARCC1, BBS10, CLCN4, PIK3CG, MCTP1, RPS6KA5, SYNPO2, GSKIP, EFEMP1, KCNN3, YBX3, SLC25A12, SLU7, HIF1AN, USP15, TSHZ2, ACOX1, BHLHE41, NT5C2, IMPG2, ALOX15, PIK3CB, FNBP1L, TRIP12, SLC6A11, BDKRB2, CHD2, CISD2, CHSY3, SLC2A3, AK4, KCNJ3, KIF11, MMGT1, BMP5, C1S, DICER1, SLC35D3, TRPC4, HPRT1, SNX6, GRM1, CMPK1, GNS, MED21, UBE3B, PHACTR4, ATP2B1, TNK1, BICD2, CYP2C19, WIPI2, PRND, FGF13, DNAL1, POLR1B, SLC26A9, DCP2, PLCB4, GABRB1, SLC4A4, PAICS, PDE5A, TYW5, RGS4, CDK6, INPP1, ACER3, SIRT5, USP25, SAP30L, EEF1A1, SLC12A1, SYNJ2, ST3GAL6, ACKR3, ATP8B3, HMGB1, ANO6, FZD3, MUSK, CLCN3, TGFB2, RCL1, STXBP5, ATP6V1C2, DENR, RORA, METTL21A, KANSL1L, PSEN1, KIF26B, PITPNC1, KIF14, SLC5A12, DUSP28, SLC35A3, AASDHPPT, SLCO1A2, TAPBP, CPEB2, COLGALT1, TXNDC12, PTPN5, IL5RA, KISS1R, BAG2, SLFN13, RPP14, DHX36, FRMPD4, KPNA4, ATP2A2, ZDHHC20, IL1RAPL1, ELP2, TMT1A, ATP10D, MCM4, ESCO1, MTSS1, RHOH, SP1, NOX1, BICD1, EPHB3, SYVN1, PIK3C3, RGCC, SESTD1, DUSP19, MBL2, LOXL2, CCL20, ARPP19, ANK3, DUSP3, MAPK14, SLC1A1, VDAC2, ANG, PSMG1, PTGR2, NEDD4L, HNMT, FGF2, RAPGEF2, SULT1C4, SLC22A9, RCC2, LTBP2, SUPT4H1, NR3C1, GNAI1, SORD, NRIP1, CHN1, CCNT1, RASEF, RYK, ACTN1, ATP8A1, SOX11, GRB10, RGS5, ECM2, GABRB2, UBXN2B, WDR77, SLC5A3, WDR48, CXCL13, GABRA3, STRN, GRIN2B, POU2F1, KCNC2, USP8, PUM2, CCN6, LARP4, OSM, SLC41A1, PSMC4, ACVR2A, PRCP, JMJD1C, ATP2C1, ADAMTS3, CPNE3, BRCA1, SYT2, ABCA6, SETD7, PIAS2, TBX20, SLC5A1, SERPINB9, GABRA1, KDM5B, PROX1, FRZB, HDAC2, DENND4A, ZFP36L2, FOLH1, FKBP9, TNFAIP3, HCN1, SORL1, SLC30A5, GCG, SMAD2, SLC10A6, MTMR9, HOMER2, ABCC9, TMEM38A, CRPPA, SIX1, LTF, B3GALT6, SLC26A7, DNA2, RAB27B, IFIT5, EYA4, SLC36A4, PLCL1, CERS4, CPB1, GRID2, PGAP1, SHANK2, ACO1, ESR1, HSPA2, COL4A3, PDLIM5, ZDHHC14, HAS2, KMT2A, PDGFB, OTUD7B, BNIP2, CLU, PRDM5, RBL1, ZDHHC21, ABI2, CXCR4, MLLT3, CREB1, PABPC1, NAT1, RBBP8, AGPAT4, TAF4B, UBE2E2, EIF2AK2, NEBL, PLA2G4D, MYH10, RPL7, YWHAG, FMO2, PVR, ALKBH1, TEX30, PKD2, GRIN3A, HMGA2, RBBP4, ARL1, GNAS, CLEC12B, CDO1, TRPC1, FARSB, TRAF6, KCNG4, NLGN1, CNOT6, SLC2A10, NDP, TNPO1, MICAL2, SSU72, NCAPG2, SMYD2, ITGA6, ASAH2, GABRR2, VPS4A, RIPK1, AHR, DGKI, NME1, BMP10, CCNC, ENPP1, TOR1AIP2, GFM1, ROR2, CALCRL, XIAP, UTP25, CLIC5, ITGB3, SNX27, ATRX, ABHD2, NFYA, MGAT5, SLC8A1, MYO10, KIF5B, CNTF, IQGAP2, DZIP3, CBL, ITGAM, CD36, IPO11, NOX5, PRDM2, DPYSL3, FPR2, SLC2A12, DGKE, PPM1F, SIN3B, CALM1, TTBK2, AGO1, ZNF253, SEMA4C, ISCA2, IDE, TEAD1, ALKBH8, ERLIN1, RORB, SLC39A6, ALDH1A2, ARHGEF37, MTMR7

Column: 9426204.f12.xlsx-C_Molecular_Function-Unnamed_8
Caption: Supplementary Table 3: sequences of primers used for RT-qPCR  Click here for additional data file
Genes (290): CALCRL, MARK1, TRPC1, BICD2, CRY1, PPIP5K2, SGK3, UBE2A, KCNQ3, MAPK13, TMEM38A, UCHL5, BDKRB2, BRD7, SPOCK3, SERPINB5, MGAT4A, NFYA, BRMS1L, DROSHA, FGF2, SIRT5, KCNH5, MSL3, KIF11, CCL4L1, HMGA2, PDGFB, STXBP3, DUSP18, SETD7, SLA, ARL1, ATP2B4, AZIN1, TRMT9B, DUSP19, KAT6B, AHR, PIK3CB, MYSM1, ZDHHC5, BMP10, DGKB, BRCA1, SMYD2, GABRA4, RABGEF1, UGT2B4, OPTN, SLC25A16, WNT16, MED21, USP25, AP3B1, KIF14, DDX31, DNAJB4, ATP13A3, PLA2G4D, ARSB, LRPPRC, SHANK2, CXADR, SGK2, RAB3IP, CYP8B1, SAMSN1, CASP10, WIPF2, PPBP, ZNF326, GRID1, BHLHE41, UHMK1, METTL14, RNF11, KIF1C, GPC6, ZDHHC15, ATP10D, BICD1, RAB6A, WIPF1, CRYZ, PPP4R2, DDHD1, RDX, NME1, GLRX2, GABRB1, CNOT7, ATP2B2, UBP1, RCC2, MAPKAP1, MTMR7, PRP4K, CHD1, LRRC4, ELP2, USP16, EIF3F, SLC6A1, INPP5E, LARP4, SLC9B2, ZFP36L2, RNF111, ABCA5, SERPINB9, SLC20A2, TSN, SLC22A9, TWIST1, TNFAIP3, PKD2, CHSY3, RAD54B, ABCB5, THRB, SLC11A2, ASAP2, CXCR4, SLC16A10, SP3, SLC16A7, BCL2L11, SLC35B4, RGS5, RYK, SOS1, ATP2B1, SLFN11, PRDM5, FZD5, USP15, PPM1D, PRSS16, DICER1, MED4, NCBP2, PIK3C2A, HPN, SOX11, BACH1, GNAI1, HSPA4L, SNX2, ENPP1, FOLH1, GNAI3, DLL1, ALKBH1, ALOX15, PIAS1, ERLIN2, DNA2, RAB39B, RORA, CALM1, PIAS2, ATP1B4, EFCAB6, GAB1, HERC4, HDAC2, PTPN22, ABCC9, ANG, CA13, SRGAP2, CREB1, TMEM38B, RUFY2, LNPEP, COLEC10, TARBP2, ITGAV, MCM6, RHOBTB3, NUDT4, ATL3, RND2, CAMK2G, B3GALT5, TGFBR2, FOXO1, INSR, POLR1F, EIF3M, ATOX1, ZC3H14, XPR1, METTL8, FRS2, EGFR, COL14A1, CCR7, ASH2L, MPPE1, DCUN1D3, YWHAG, KISS1R, CPEB2, CLIC5, GLI3, ZFP42, SLC25A12, ASPRV1, ANO6, GABRA1, TRAF1, POLR3F, NUCKS1, RRP8, MTDH, METTL15, NR3C1, WIPI2, SLC2A3, PFN2, TRH, RGS2, IFIT5, SLC39A14, SLC41A1, LRRC66, CALM3, CD2AP, PAFAH1B2, KIF5B, CYP4F11, BIRC5, SEMA3E, TBX20, HIF1A, CLCN3, SLC5A3, NMUR2, DUOX2, ELAVL2, ESCO1, GFRA1, CD36, AP2B1, ZDHHC2, KMT2A, AKR1C4, HMGB1, POLR2D, C2CD4A, PPARGC1A, ZNF253, RORB, GABRB2, PPIA, SIX1, CDH8, NFATC2, NLGN2, PRDM10, SP1, FMO3, WBP11, WARS2, CBL, ATP5MC1, ESR1, GSKIP, TEAD1, CXCL5, CD44, DPYD, TTF2, CMPK2, CIB4, SCN2A, MME, BEX1, POLK, RANBP6, ZDHHC13, CCNC, CERS6, KCNJ15, SLC2A13, ATP8A2, UBASH3B, GPR65

Column: 9426204.f12.xlsx-C_Molecular_Function-Unnamed_9
Caption: Supplementary Table 3: sequences of primers used for RT-qPCR  Click here for additional data file
Genes (256): CPNE3, CNTF, PLG, TFCP2L1, KIF3A, LTBP1, FOXP1, SLC1A1, KMT2A, ABCB11, MYD88, PTPN14, NR1D2, MED20, MITD1, CCR4, PHIP, RORB, IFIT5, ESR1, INSR, SACM1L, ELP4, ZDHHC13, POLK, EIF4E, NLN, CBR4, CREB1, ZFP42, ERCC6, CPEB4, AKT3, SIRT5, USP49, SERPINB9, TBX20, SLC7A6, GLI3, CDK15, SLC16A10, ERLIN2, UBE2G2, CDH7, GABRA1, ACKR3, BDKRB2, RAD54B, TET2, MYLK4, SLC36A4, DNAJC15, ESCO2, POLR3E, RAB27B, SLC38A9, NCOA7, CISD2, SIX1, GSKIP, ZNF281, RHOBTB3, TPP2, MED4, FUT6, DAGLA, MAPK14, RNF11, N4BP2, SOX11, SLC5A1, KIF14, ATP2C1, PPARGC1A, CADM1, CRIM1, LRRC66, SCN3A, RND2, SSH2, B3GALT5, UHMK1, SYVN1, NDP, IL17RD, SLC2A12, AIMP1, PIGP, PPBP, SMYD2, YBX3, RND3, WDR41, PIK3CB, HDAC8, BIRC2, TMEM38B, ATP8A1, TIMP2, RPS6KA3, DBT, RPAP2, GSR, SLC2A4RG, PSEN1, STX7, GRIN2B, SLC22A9, RREB1, GRID2, PAFAH1B1, SAP30L, NR2C2, KAT6A, BRCA1, GABRB1, GABRA3, SLC10A2, TES, PREP, NTAQ1, FRK, ATP1B4, PAX6, SUPT4H1, CTDSPL2, TRHDE, C5AR2, NOX1, PLCL1, RAB27A, ESCO1, ADARB2, SLCO1B3, CHD2, GPCPD1, CAMKK2, SLC39A6, IRS4, ZC3H14, TYSND1, DNAJC10, NR3C1, ROR1, HNRNPA0, TNPO3, FOXL1, RBL1, TNPO1, KIF11, TP63, ZNF366, CLCN3, FGF2, ARHGEF5, PKD2, MCM4, ATP11B, TPM3, LRP6, ATP13A3, PURA, TEAD1, RNF217, FAP, ANG, TRMT10C, HMGN3, AGR2, BHLHE41, KIAA1586, DUSP18, SNRPB2, BMPR1A, YY1, INHBA, RTKN2, IMPG2, WDR48, IFT74, SEMA4F, EIF2S3, ATP1A2, HIF1A, NALCN, SLC26A9, VTI1B, MTMR9, CXCR4, COL25A1, ATP6V1C1, COX18, LMOD2, LIPA, GNAI3, HERC4, OPHN1, IFRD1, KCNQ5, ZDHHC14, HOXA10, KIF5C, CYP8B1, ELK1, IKZF1, VPS4A, AKR1C4, GABRA4, DNA2, ZFP36, CDYL, SMAP2, USP31, METTL21A, ASH1L, TET3, ASH2L, SSTR2, AK4, BACH1, KCNB1, USP15, TRIM27, SULF2, ABCA6, RGS2, ZFP36L2, UBXN2B, ABCC9, TSN, USP16, POLR2F, KIF1C, ZNF326, TIRAP, RAD9B, PIK3C2A, TTPA, HMGB1, PPP2R2B, AHR, PLSCR1, PRKG1, NUDT3, DICER1, B3GALT6, PDGFB, TEAD2, FKBP5, AGTPBP1, ALDH7A1, ATP2A2, ASPN, ATP2B1, OPTN, EGFR

Column: 9426204.f12.xlsx-C_Molecular_Function-Unnamed_10
Caption: Supplementary Table 3: sequences of primers used for RT-qPCR  Click here for additional data file
Genes (225): ATP1A2, MTA3, ASPN, PAX6, DBT, BMAL2, EMB, SNX4, KIF3A, CXCL13, USP32, SMARCA2, SLC4A4, PKD2, ALKBH8, PEX5L, CLCN3, ALOX15, MYO18A, MGLL, PMPCB, SLC39A14, TRIM27, INSR, PPBP, ANTXR1, DNAJC15, HMGA2, FOXO3, TOR1AIP2, ATP2C1, GLI3, ZBTB4, POLR3K, CHD1, GRID1, USP6, BACH1, MED13, PLG, GXYLT2, NR5A2, MCM6, ESCO2, EXT2, AUH, GCNT1, SERPINB9, RANBP6, TRMT9B, SDC2, CHD2, ACVR2A, ATP10A, RCAN3, DCP2, RAB22A, SLC1A1, GABRA3, HAP1, ZNF277, SYT9, IFIT5, INSL5, CPD, RAB27B, NAPEPLD, RBBP8, LLPH, DZIP3, LDLRAD4, ERBB3, TYSND1, ING1, NALCN, GABRB1, EFCAB6, RAB3GAP2, CYP4F11, CCN1, LANCL2, IL31, KIF1C, FGF2, ABI2, BCL2L11, HIF1A, PURB, RHOH, PIEZO2, BIRC5, NUDT21, TRIM24, RORB, IL7R, AFF3, MAP3K7CL, TP63, DUSP18, PPIC, SYT16, CREB1, SSH1, BIRC2, C1S, BAMBI, EGFR, METAP1, UBP1, NR3C1, SLC25A12, ATP2B4, BHLHE41, TRERF1, BTRC, DICER1, SLC41A1, USP16, WIPF2, LRPPRC, KCNJ2, RNF152, FGF13, ELP4, SLC38A9, TARBP2, ARL1, ATP2B2, PTPN13, ATP6V1C2, SGK2, POLR2D, ATP13A3, BRCA1, PPM1E, PIAS1, ABCB11, BBS10, RND3, HCN1, RRP8, ADAMTS5, KPNB1, N4BP2, FBXO11, SACK1B, SLCO1A2, CCNC, TGFBR2, TOR1AIP1, TES, BICD2, ZMYM2, DCUN1D1, TEAD2, DNAJC3, NAIP, KIF11, RBM22, NEXN, KLK3, FPR3, TBC1D30, PIK3C2A, ATP10D, C5AR1, NME1, SNX11, RPL7, INHBA, GABRA4, POLR1F, CRYZ, ARPP19, TET1, JMJD1C, ASH2L, RORA, LRP6, ELK1, TYW5, EIF3H, LNPEP, HDAC8, YY1, METTL21A, CXCR4, ARHGEF6, DYNLL2, TP53BP2, SCN1A, DACT1, PLA2G4D, MICAL2, KCNC2, BEX1, PLD1, ESR1, ZDHHC21, PIAS2, SNX18, RND2, ZDHHC15, CMKLR1, SLC11A2, CLCN5, GCG, TDG, PTPN2, MYLK, ITGAV, CDH8, OPHN1, KDM1B, YBX3, GPATCH4, ATIC, EPHX2, STK10, TTF2, CPE, UBXN7, SNRPD3, AP3B1, MDH1B

Column: 9426204.f12.xlsx-C_Molecular_Function-Unnamed_11
Caption: Supplementary Table 3: sequences of primers used for RT-qPCR  Click here for additional data file
Genes (185): NUCKS1, DYNLL2, CXCL5, AKR1C4, FLRT2, TET2, KIF5C, NFIL3, EIF2AK2, SPTY2D1, GABRA4, RANBP6, ATP2B2, RBBP4, PRSS16, LRP6, STK10, C2CD4A, FBXO3, ZBTB4, SESTD1, STXBP5, ELK3, SORL1, AVPR1A, PKD2, TSN, SMARCA2, SCN7A, KCNJ15, CYP26B1, EMB, BIRC3, KRIT1, SRGAP3, THBS4, KIF14, AHRR, CHD1, BBS7, POLR3F, MAPK14, RNF152, KDM1B, PDK3, PURA, CLSTN1, CD44, RPS6KA5, MED6, CLCN4, FIGNL1, ACTN1, RPS6KA6, ALKBH1, PIK3CG, RABGEF1, ASH1L, TFCP2L1, BTRC, INHBA, ZDHHC13, NR5A2, NUDT4, GPR63, RORA, DUSP28, DENR, IQGAP2, FOXP1, TBC1D30, HMGB1, ANKAR, DDHD1, ALKBH8, WDR77, USP49, HPN, ABCB5, MPPE1, HNRNPR, BACH1, HDAC8, AHR, SSH2, CPE, MTA3, GCNT2, HMGA2, ADAM17, NME1, CLCN5, ABCB11, B3GALT5, PHF21A, SLC26A7, CALM1, MYC, IKZF1, MET, CASP10, AFF4, ABCG2, PLSCR4, KCNK12, OTUD7B, BICD1, MTDH, ATP6V1C1, PLSCR1, KIF11, NALCN, SERPINB9, MMP19, CLNK, ARPP19, TSLP, MTAP, GABRA3, SFPQ, F2, APPL1, KCNJ3, EGFR, MLX, SLC6A11, SLC8A1, WIPI2, RAB6A, SCN1A, TAOK3, RNPC3, FOXO1, RPS6KA3, FMO5, CHD2, RNF19B, CYBB, GLYR1, SMCR8, RND2, KAT2B, HCN1, LNPEP, ATP1B4, ADAM12, MYSM1, GLI3, ACAP2, PPM1F, CLCN3, ROR1, ATP2B1, ERBB3, SP1, WNT16, PON2, ESCO2, MED20, PPM1D, MED4, HHIP, TNPO3, KIF5B, HSPA2, RHOBTB3, KLK3, NR4A2, ATP9B, NAIP, PUM2, FGF2, PTPN14, EFEMP1, CCR4, SLC22A9, ZDHHC2, RND3, SLC36A4, DYNC2LI1, RAB22A, TNFAIP3, TLR8, PRKACB, ELK1

Column: 9426204.f12.xlsx-C_Molecular_Function-Unnamed_12
Caption: Supplementary Table 3: sequences of primers used for RT-qPCR  Click here for additional data file
Genes (174): HOXC10, AIDA, NRIP1, ADAM17, BDKRB2, EGFR, NFYA, SYT9, FLRT3, PAFAH1B2, TAOK3, USP6, NR1D2, ATP6V1C2, SLC6A1, GABRA3, PKD2, YBX3, KIF3A, ANKH, PI4K2A, BICD1, ABHD2, POLR2F, ADARB2, DHX33, APPL1, DNAJC3, ADAMTS3, RCOR1, FLRT2, PTPRG, CCDC50, MECP2, SH3GLB1, CAPN7, HOXA10, SLC36A4, TFPI, PPIP5K2, CREB1, FPR2, ZKSCAN3, FGF9, RUFY2, CXCL5, TNFAIP3, MYH10, BACH1, RBM22, PPP1CB, BIRC3, NR4A1, RRP8, USP44, TBX18, SRRM4, F2, PLD1, SOX11, RPS6KA3, ATP2B1, METTL21A, CYP2C8, RNF152, HNRNPK, SSH1, ALG13, PIAS1, CDH7, SLC38A2, OMA1, YY1, MYC, RND3, CHD1, REL, RAD54B, FGF2, PSEN1, ATP11B, TET1, STK10, SNX11, CDH8, HPN, RND2, ENOSF1, ETF1, CCN4, DAZL, KPNB1, RPAP2, KRIT1, IKZF2, GLI3, SLC4A4, ENPP1, CYP8B1, ANO6, TRIM32, RAB22A, NOX5, RPS6KA5, TMCO1, SMARCA2, PHF8, ATP2C1, SFPQ, UBE2A, MT-ATP6, LPAR1, SLC16A14, LTF, HHIP, AKAP13, RRAGD, TIRAP, PRLR, GNAI1, PTPN22, ATP2B4, TTPA, CAPN2, MTDH, SLCO5A1, CLCN4, RORA, NALCN, SORL1, IPO7, TGFBR2, DNAJC15, PRCP, LRPPRC, ELK3, TEK, PLG, FGF10, PREP, FUT9, IQGAP2, CTSS, UBA2, ZDHHC14, LONRF3, ERBB3, LNPEP, TBX20, TRHDE, ANTXR1, ESR1, PIK3CG, RNF111, CALM1, TRMT9B, DSTN, PHF21A, CHML, PRDM2, OSM, STAM, GAPVD1, CLCN5, TRIM27, BRCA1, POLR2D, SART3, HCN1, CALM3, TRPM7, ADH6, GDF5, TTC28

Column: 9426204.f12.xlsx-C_Molecular_Function-Unnamed_13
Caption: Supplementary Table 3: sequences of primers used for RT-qPCR  Click here for additional data file
Genes (146): IDE, ESR1, RAB11FIP2, TEAD1, PTPRZ1, FAP, IFIT1, MED13L, CLU, YY1, SLC39A14, DSTYK, THAP5, BHLHE41, AGO3, FLRT3, ZDHHC15, RBFOX1, RCOR1, TMEM38A, GRIP1, CCN2, RBBP4, HNRNPA1, BSND, SCN2A, CAPN2, EIF3F, PLG, PAG1, KRIT1, LRRTM4, RND3, KLK3, PHF8, AKT3, ZNF207, ABCC9, STXBP5L, MRTFB, POLR3K, MYSM1, PPP1CC, ATP10A, RALGAPA2, PRDM2, BTRC, PCLO, GLS, BICD1, IKZF1, TBK1, FGF10, BMP5, TRHDE, PPM1E, B3GALT6, METAP1, KCNJ2, HOXA10, SLC8A1, NR1D2, RNF111, WDR35, CRIPTO, UCHL3, HIF1AN, XPO4, SLCO1B3, CLPX, HOXC10, PPP1CB, CALM1, RNF213, SHPRH, NEXN, CD44, DPYSL3, PROX1, CLCN3, OTUD7B, STK38L, CXCR4, KCNQ3, IFIT5, ATP5MC1, CRIM1, HEPH, RHOT1, CACNB2, NADK2, ELK3, RAB44, FNIP2, CRY1, USP31, PURB, AFF1, FER, AHR, MIA2, TRERF1, PRKACB, USP6, SLC26A9, MGLL, RAB10, ROR1, TAOK3, NALCN, SOX11, ERBB3, HIVEP1, EGFR, TSHR, POGLUT3, SERPINB5, SLC38A2, TRIM24, CTSS, CLCN4, LTF, SLC4A4, INHBA, PGRMC2, NIPBL, ZFP36, ZNF148, HSP90B1, IQGAP2, MSH3, CYP4F12, POLR3F, FAM110C, MAP3K9, PKD2, DUSP18, LONRF3, NDP, ROR2, GNAI1, SLC38A4, ZFP42, ULK1, NR5A2, SRGAP2

Column: 9426204.f12.xlsx-C_Molecular_Function-Unnamed_14
Caption: Supplementary Table 3: sequences of primers used for RT-qPCR  Click here for additional data file
Genes (143): UBASH3B, DHX36, RNF44, WDR77, IDE, AGO1, ADAM12, MBTD1, B3GALT5, POLR2F, LRRTM4, REL, SMAP2, DNER, LRP6, PIEZO2, ADAMTS5, NKRF, GABPA, MAP3K5, TMEM38B, CACNG8, RALGAPA2, PPM1A, MYC, YBX3, LONRF2, ATP10A, PITPNC1, TFAP2A, PAFAH1B2, IQGAP2, MSH3, NCBP2, ZNF529, NRIP1, METAP1, BSND, TOR1AIP1, FGF9, RHOT1, PSPH, GDF11, RNF111, TRIM27, SH3RF2, KIF3A, MARK1, AHR, EXPH5, TGFBR2, PAPPA2, NUDT3, ELMOD2, LIPA, TEK, RBBP8, SEPHS1, TRIP12, GDF5, DARS2, FAP, EGFR, PRSS21, SLC17A2, NR3C1, PKD2, RBBP4, ATP2C1, AUH, DDI2, ALKBH1, HAS2, CYP2U1, TAOK1, HTR2C, KPNA4, SLC16A14, PURB, KCNQ5, MPPE1, RAP2B, KIF5C, RPS6KA6, FGF10, SLC22A9, SH3BP5, SLCO1A2, FLRT2, KAT2B, SCN3A, ARHGAP29, PROX1, MET, OTUD6B, PPP1CC, STXBP5, MYO18A, CLCN5, CTSS, BBS10, FUBP1, USP8, USP32, PPP1CB, SIN3B, NANP, PIK3CG, LRRC8C, YY1, RPL9, RORB, CORO1C, EFEMP1, CLPX, PRKACB, CPEB3, ARPP19, TUBB, F2, HOXA10, PPM1F, IRF8, KLK3, UCHL5, ROR1, RAB22A, MED13, SHPRH, KCNJ2, TEAD2, KIF5B, CMKLR1, ATP9B, ALKBH8, KIF1C, UHMK1, PM20D2, APBB2, SLC8A1, SOX1, NR1D2, TNFAIP3

Column: 9426204.f12.xlsx-C_Molecular_Function-Unnamed_15
Caption: Supplementary Table 3: sequences of primers used for RT-qPCR  Click here for additional data file
Genes (131): KCNJ2, IFNW1, NR3C1, RNF44, SLC16A7, MAP3K5, ANTXR1, USP44, PEX26, TEK, KIF3A, UGT2B4, CDH7, RRAGD, ELMOD2, ROR2, PAFAH1B1, BACH1, PIK3C3, PHACTR4, ZNF704, GNAI1, TRPM3, MED13, AKTIP, LLGL1, ING5, HIVEP1, ASAH2B, LTF, EIF4E, SLC26A7, RORB, KATNAL1, RC3H1, NHLRC3, TPPP, STRN, TRIM24, NOX1, NFIL3, KCTD21, ALKBH8, NKRF, MYEF2, GRIN3A, TBC1D9, IFNAR1, ZNF106, CYP1B1, RPS6KA5, STIM2, IL33, LONRF2, TIMP2, SNX6, OMA1, PPP1CC, MYC, POLR3K, SENP1, MBIP, ROR1, ENPP1, SH3BP5, AFF2, CREB1, YY1, KAT6B, SEPHS1, GPR83, IL1RAPL1, SERBP1, PHF8, UCHL3, BLOC1S2, AGMO, GABPA, UBE2N, CLCN4, UNC13B, ZNF566, KCNMB1, PSPH, BBS7, CTSS, LMOD2, ACVR1, USP24, JUNB, TRPC4, TBC1D30, CHD2, FGF10, PDK3, AKT3, PPP3R1, PFN2, NCOA7, ZFP36, PTPRG, TRPS1, PTPN5, PLAAT3, SCN3A, TMCO1, TNPO1, RPL7, KIF5B, BAMBI, PURA, SNX2, YME1L1, SIN3B, IAPP, SLC9C2, FLRT3, EPHB1, ATP2B2, ZNF831, SCN7A, RAB6A, RNF152, ABCB11, SLC38A4, FAP, DCAF4, MARK1, DHX36, PITPNC1, ANXA7

Column: 9426204.f12.xlsx-C_Molecular_Function-Unnamed_16
Caption: Supplementary Table 3: sequences of primers used for RT-qPCR  Click here for additional data file
Genes (122): TEK, TBK1, WSB1, NFIL3, PRDM10, AASDHPPT, RAB5A, ROS1, SLC9B2, TRIM27, SLC26A9, RAB6A, BMP5, MCM4, KCNQ3, HMGN3, LRRC4C, KAT6A, SCN1A, FIGNL1, TBC1D2B, PMPCB, TRPS1, ABCA10, TRPM6, GNAQ, MYOG, PSPH, PLN, MCU, CHEK1, JUNB, YY1, ENPP1, MINPP1, ACVR1, NRIP1, LRRC8D, GSPT1, PSEN1, IKZF2, HMBOX1, MBIP, AKTIP, RHOH, IGF2BP1, MLX, NHLRC3, TRIM5, ZNF281, NCOA7, USP46, WASF2, FPR3, RAE1, NOX5, TLR8, PPP1CC, PDGFC, NKRF, RRP8, TRAF1, MYSM1, TNPO3, PCLO, CNST, PRKCI, BSND, KIF1C, TPR, ROR2, HIVEP3, LRRTM4, B4GALT6, PRSS21, AKAP11, SHROOM4, ATP13A3, TGFB2, HOXA5, PSMC4, RAB2A, CNTN1, USP45, MECP2, STXBP5, SPRTN, PFN2, BCL2, CD36, CPEB2, RBL1, ANK3, PPP1R3C, TET3, VGLL2, TBC1D8B, MET, LIMA1, ITGAV, ZFP37, IL1RAPL1, FAM135B, TBX18, PPARGC1A, MTF2, ZFP36, SP1, KCNJ3, ZFP42, THOC2, FOXO3, CACNB2, RBBP4, APPL1, KCNMB2, ATP2B1, EIF4E, PHF8, PTPN2, POLR2D, MED21

Column: 9426204.f12.xlsx-C_Molecular_Function-Unnamed_17
Caption: Supplementary Table 3: sequences of primers used for RT-qPCR  Click here for additional data file
Genes (107): YWHAZ, NHLRC3, ESRP2, RAB4A, TRIM22, TBC1D9, NSF, CPEB4, SH3BP5, GNAS, CHML, FDX1, PPARGC1A, MADCAM1, DARS2, EDN1, AKT3, GLYR1, KPNB1, FPR2, ADAMTS5, TBX20, MSH3, FAP, NHLH1, HMGA2, KIF5B, ESR1, BDKRB2, ELK3, TPD52, REL, TRIM24, TRAF6, ZMYM2, SLC4A7, PPP2R2B, SEPHS1, RHCG, SOCS4, YY1, MET, TRIM5, DROSHA, SP1, VDAC2, PPP1R3C, ITM2B, MAP3K5, ZNF366, HIVEP2, MAP3K9, SENP1, EGFR, ZNF85, MYC, OTUD7B, MSL2, PPIP5K2, GAPVD1, KCNQ3, TBC1D1, GABPA, CLASP2, ALKBH4, ENOSF1, FGF10, HCN1, HOXA5, RAB2A, NFIL3, AGR2, PABPC1, NUGGC, TEAD1, BMP4, PTPRZ1, KRIT1, SIN3B, AKTIP, MCM6, FAM135A, MEF2A, SOX1, MMP19, CEP43, SLC26A7, DBT, TRPM7, ATP9B, MBL2, PURB, TRPM3, UBXN7, EPHB4, RPL7, TRIM27, PSEN1, RFK, SLC22A9, IDE, NUP35, USP8, ITGAV, KCNQ5, PDP2, DNAJC10

Column: 9426204.f12.xlsx-C_Molecular_Function-Unnamed_18
Caption: Supplementary Table 3: sequences of primers used for RT-qPCR  Click here for additional data file
Genes (94): TPD52, SCN1A, SENP6, EPHB3, RAE1, SACK1B, PGR, TRPS1, EPHB1, ESRP1, ATP13A3, RAB4A, ALKBH8, S1PR2, USP25, NEK1, YWHAZ, UBE2R2, BRD7, RC3H1, ADAM17, TEAD1, ROR2, TUBB, CTSS, ELP4, BRMS1L, TRMT9B, DNER, NSF, MYC, S1PR1, RUNX1, SLC9A4, SOX1, ADAMTS3, TNFAIP3, SCN2A, YY1, TRPM7, MARK1, CORO1C, MSL2, CLCN3, SMCR8, IL31, DNA2, ACAP2, ZMYM2, UBASH3B, ABCG2, CNTN1, KCNQ5, RBBP8, SMARCC1, NMRK1, CHEK1, TLR3, SLC2A4RG, SLC26A9, IRAK3, RAB11FIP2, ZNF207, PRKACB, MEF2A, NABP1, METAP1, IGF2BP2, DST, MET, MYOG, TBC1D2B, PURA, RABGAP1L, COBLL1, TLL2, KATNAL2, KIF1C, AADAC, TEAD2, NR1D2, PLAGL1, RAB44, SH3GLB1, HOXA5, MBIP, ITGAV, CTDSP2, PURB, RORB, GABPA, RFK, SAP30L, ANKAR

Column: 9426204.f12.xlsx-C_Molecular_Function-Unnamed_19
Caption: Supplementary Table 3: sequences of primers used for RT-qPCR  Click here for additional data file
Genes (97): SGIP1, ENTPD1, IL23A, NMRK1, TSKU, DHX36, PTRH2, CFL2, SFPQ, LRRC4C, NOSIP, BRMS1L, LGALS8, TRPM6, TSLP, ZNF281, ADAMTS3, CLPX, TEAD1, TAF1B, NCOA1, MLX, HCN1, KIF1C, UCHL3, LRRC8B, RAB40A, OTUD6B, SMCR8, IDH1, TRPS1, GABPA, USP49, RCAN3, HOXA5, CD2AP, EPHB1, PPP6R3, TUBB, KLF10, TMEM38A, EXPH5, TRIM32, ZFP42, IPCEF1, CACNB2, SLC17A2, ROS1, MAP3K7, PPP1R12A, PROX1, PDK3, PRKAR1A, HIF1AN, RC3H1, MMP19, MYOG, MAP3K5, DUSP2, SSBP2, ITGAV, S1PR2, INSR, ASPN, BNIP3L, SLC26A9, MEF2A, FGF10, TRIM2, ACP6, YES1, PURA, NUDT4, TARDBP, FIGNL1, POLK, MYH10, AKT3, PPARGC1A, TP63, ETF1, RALGAPB, PAPPA2, ZNF84, MYC, TBC1D1, SSTR2, ENPP1, PRSS21, SCN3A, NEK1, PPP1R3D, USP6, MBL2, HMBOX1, ALX1, TRPC3

Column: 9426204.f12.xlsx-C_Molecular_Function-Unnamed_20
Caption: Supplementary Table 3: sequences of primers used for RT-qPCR  Click here for additional data file
Genes (89): EPHX2, UHMK1, ERCC6, CCL20, SOX1, TRPM3, PPP6R3, STRN, IFIT2, RASA4, ACVR1, DHX36, TNFSF4, MYSM1, TPPP, ATRX, MSH3, INSR, CD177, TBX20, RREB1, MGLL, TLL2, BRD7, CEMIP2, ADAM17, CAMK2G, ZNF84, TRAF6, ACAP2, LTF, SLC30A8, RAB39A, RHOT1, ARID5B, BLTP3A, MYO18A, NSF, AKT3, TRIM24, TRIM27, LIMA1, TRPC4, TMEM38B, SFPQ, BIRC2, LRRC4C, CTDSP2, SP1, HIVEP1, CPNE3, CPEB3, EPHB4, PDK3, NOSIP, CHEK1, PABPC1, CIMAP3, RALGAPA2, USP6, LRRC66, PEX2, NLN, PLSCR1, GABPA, SOCS4, HNRNPA1, RCC2, MET, DUSP3, FAP, SMAD2, MYOG, SLC36A4, OTUD3, NDP, RFFL, DDX17, EPHA6, MTA3, UNC13B, MEF2A, ROS1, SMARCAD1, UBE2E2, THAP1, HEPH, GRM1, KLF10

Column: 9426204.f12.xlsx-C_Molecular_Function-Unnamed_21
Caption: Supplementary Table 3: sequences of primers used for RT-qPCR  Click here for additional data file
Genes (83): IFNE, CYSLTR1, JUNB, TEAD1, TRPM3, IRAK3, CDH11, VCAM1, EPHB1, YWHAG, SOCS4, ADAMTS5, RAB23, YME1L1, CPNE3, TBC1D9, TEAD2, TBC1D5, PAFAH1B2, TRPC1, KLF8, NME1, DACT1, CRY1, MCU, ARPC2, TIMP2, LPIN1, RHOH, CCSAP, HSPA5, EYA1, USP44, RCOR1, UCHL5, RAE1, ZKSCAN3, NRIP1, MAP3K9, ARID5B, NEK1, SOX6, MUSK, PEX2, RAB2A, NR5A2, CEMIP2, CHEK1, TYW5, EPHB4, TRIM2, HCN1, FCRL3, SNTG2, MBL2, RBBP8, TFAP2A, MEF2A, TBC1D8B, DZIP3, RALGAPB, PROK1, UBE2V2, OSM, RAB39A, CPEB2, MYOZ2, RBM8A, FLNB, SOX11, KLF10, ENTPD7, PRKACB, FBXO11, EPHB3, MRTFB, CYBB, SP1, SNRPD1, CAPN7, MLX, RNF144A, ASPN
